Paper: PMC11015141
Source: Rummagene, which extracts columns of genes from supplementary tables. Genes are given as human symbols even where the study used another organism, and not in the table's order.

Column: mmc7.xlsx-Table_S3-Unnamed_1
Genes (1346): AADAT AAMDC AASS ABCA8 ABCB8 ABCC9 ABHD12 ABHD14A ABHD2 ACAA2 ACACB ACAD11 ACADM ACADSB ACD ACOT8 ACSL1 ACSM3 ACTB ACTR1A ADCK1 ADCK5 ADGRA3 ADGRG7 ADISSP ADPRS ADRA1A ADRA1B ADRM1 AFM AGAP3 AGL AGTRAP AHCY AHSA1 AIFM2 AIP AK6 AKT1S1 ALDH8A1 ALDH9A1 ALDOA ALG3 ALKBH4 ALKBH6 ALKBH7 ALYREF AMDHD2 ANAPC15 ANAPC2 ANKHD1-EIF4EBP3 ANKRD39 ANTKMT ANXA10 ANXA11 ANXA2 ANXA2R AP1M1 AP1S1 AP2M1 AP2S1 AP4M1 AP5S1 AP5Z1 APOL6 APRT APTX ARF5 ARFGAP1 ARFRP1 ARHGAP39 ARL2 ARL3 ARL6IP4 ARPC1A ARPC3 ARPC4 ARPC5L ARRB2 ARRDC1 ASB6 ASPA ATAD3A ATAD3B ATF4 ATG101 ATIC ATP11C ATP5F1C ATP5F1D ATP5F1E ATP5MC1 ATP5MC2 ATP5ME ATP5MF ATP5MG ATP5PO ATP6V0B ATP6V0E1 ATP6V1E1 ATP6V1F ATRAID AUP1 AURKAIP1 AVPR1A B3GALT6 B3GAT3 B4GALT2 B4GALT7 B9D1 B9D2 BABAM1 BABAM2 BAD BANF1 BAX BCAS4 BCCIP BCKDHA BCKDHB BCL2L12 BCL7B BCL7C BID BIN1 BKGD BLOC1S1 BLOC1S4 BLVRA BMERB1 BNIP1 BOLA1 BOLA2B BOLA3 BOP1 BORCS8 BRAT1 BRI3 BRK1 BRMS1 BTF3 BUD23 BUD31 C11orf68 C11orf98 C12orf57 C14orf119 C15orf40 C15orf61 C18orf21 C19orf53 C1R C1RL C1S C1orf122 C1orf35 C1orf56 C2orf76 C8orf33 C8orf76 CALR CAMLG CAPNS1 CARD19 CARS2 CBR4 CCDC107 CCDC12 CCDC124 CCDC157 CCDC167 CCDC183 CCDC24 CCDC61 CCDC85B CCER2 CCT3 CCT7 CD151 CD2BP2 CD302 CD320 CD63 CDK2AP2 CDK5 CDK5RAP1 CENPB CFDP1 CFL1 CHCHD1 CHCHD2 CHCHD4 CHCHD5 CHCHD6 CHKB CHLSN CHMP1A CHMP2A CHMP4A CHMP4B CHRAC1 CIAO2B CIAO3 CIAPIN1 CIB1 CINP CISD3 CKLF CLDND2 CLN3 CLPP CLPX CLTA CLTB CNDP1 CNIH4 CNPPD1 CNPY2 COA4 COA6 COA8 COMMD1 COMMD3 COMMD4 COMMD5 COMMD6 COMMD7 COMMD9 COMTD1 COPE COPS6 COPS9 COPZ1 CORO7 COX14 COX17 COX4I1 COX5A COX5B COX6A1 COX6B1 COX6C COX7A2 COX7B COX7C COX8A COXFA4 COXFA4L2 CPEB3 CPED1 CPS1 CPSF1 CPSF4 CPT2 CREB3 CRELD2 CRHBP CSKMT CSRNP1 CSTB CTBS CTH CTSA CTSO CTU1 CTU2 CUEDC2 CWC15 CYB561D2 CYC1 CYP2C8 CYP2C9 CYP39A1 CYP4V2 CYRIB CYSTM1 CZIB DAD1 DAGLB DAP3 DBH DBNL DBT DCTN3 DCTPP1 DDIT3 DDRGK1 DDX41 DDX49 DDX51 DDX56 DGAT1 DGUOK DMAP1 DMD DNAJB2 DNAJC17 DNAJC25 DNPEP DNTTIP1 DOLK DOLPP1 DPCD DPH5 DPH7 DPM2 DPM3 DPY30 DRAP1 DTNBP1 DTX2 DTYMK DUS2 DUSP1 DUSP23 DYNLL1 DYNLRB1 DYRK4 E2F5 ECE2 EDEM1 EDEM2 EDF1 EEF1B2 EEF1D EEF1G EFNA3 EFNA4 EGLN2 EIF2B4 EIF2S2 EIF3B EIF3F EIF3H EIF3I EIF3K EIF3M EIF4E2 EIF4EBP1 EIF5B EIF6 ELOB ELOC ELP6 EMC8 EMC9 EMG1 ENPEP ENSA ENTPD5 ENTR1 ENY2 EPN1 ERCC1 ERCC2 ERGIC3 ERI3 ERP29 ESR1 ETFDH ETFRF1 ETNPPL ETS2 ETV2 ETV4 EVA1B EXD3 EXOSC1 EXOSC4 EXOSC5 EXOSC7 F11 F8 FAAP20 FAM13A FAM174C FAM228B FAM234A FAM89B FASTK FASTKD4 FAU FBL FBXL15 FBXL6 FBXW4 FBXW9 FDX2 FIBP FIS1 FKBP1A FKBP1C FKBP2 FKBP4 FKBP8 FLAD1 FLOT2 FLYWCH2 FOXO1 FRA10AC1 FRG1 GADD45GIP1 GAPDH GAR1 GARS1 GBE1 GBP7 GDPD3 GEMIN6 GEMIN7 GET3 GFER GGCT GHR GLI4 GLS2 GMPPA GNAO1 GNB1L GNB2 GNE GNG5 GNPNAT1 GOT2 GPAA1 GPATCH3 GPD1 GPHRA GPI GPR146 GPX4 GRWD1 GSDMD GSS GTF2A2 GTF3C5 GTPBP6 GUK1 H2AC20 H2AJ HARS1 HAUS7 HAX1 HCFC1R1 HDAC11 HDDC3 HES6 HGH1 HIGD2A HIKESHI HM13 HMBS HNRNPA1L3 HPCAL1 HPS5 HRAS HSBP1 HSCB HSD17B13 HSF1 HSPB1 HSPBP1 HSPE1 IAH1 IDH3B IFI27L1 IFI27L2 IFT22 IFT27 IFT43 IFTAP ILKAP IMMP1L IMP3 IMP4 IMPDH2 INAFM1 INHBC INO80B INPP5E INS-IGF2 INSIG1 INTS1 INTS15 INTS8 IPO4 IRF3 ISCA2 ISOC2 ISY1 ITGB1BP1 ITPA IYD JAGN1 JMJD4 JMJD8 JOSD2 JPT1 JRK JTB KARS1 KCNJ14 KCNK7 KDELR1 KDM8 KIAA0930 KIF22 KIF9 KLF9 KLHDC4 KLHL15 KLHL2 KPTN KRT10 KRTCAP2 KXD1 LAMTOR1 LAMTOR2 LAMTOR4 LAMTOR5 LARP1B LCMT1 LENG1 LIN37 LIN7B LIPG LLPH LMAN2 LMNA LONP2 LPCAT3 LPIN2 LRRC14 LRRC46 LRWD1 LSM10 LSM3 LSM4 LSM5 LSM7 LSM8 LYPLA2 MAD2L2 MAF1 MALSU1 MAN1B1 MANBAL MANF MAPK3 MAPKAP1 MASP1 MBLAC1 MCAT MCC MCCC2 MCRIP1 MCRIP2 MCRS1 MDK MED19 MED22 MED27 MED30 MED7 MEPCE MESP1 METTL1 METTL22 METTL26 METTL5 MFAP3L MGST3 MICOS10 MICOS13 MIGA2 MIIP MINDY4 MISFA MLST8 MMUT MOB2 MORN2 MOSPD3 MPDZ MPG MPV17L2 MRGBP MROH1 MRPL11 MRPL12 MRPL13 MRPL15 MRPL17 MRPL20 MRPL21 MRPL22 MRPL23 MRPL24 MRPL27 MRPL28 MRPL33 MRPL36 MRPL41 MRPL43 MRPL47 MRPL48 MRPL51 MRPL52 MRPL54 MRPL55 MRPL57 MRPS11 MRPS12 MRPS15 MRPS16 MRPS17 MRPS2 MRPS21 MRPS25 MRPS26 MRPS30 MRPS33 MRPS34 MRPS5 MRPS9 MRTO4 MSRB2 MSTO1 MTARC2 MTDH MTFP1 MTFR1 MTG2 MTLN MTMR14 MVB12A MVD MYG1 MYL6 MYL6B MYLK MYPOP MZT2A MZT2B N4BP2L1 NAA60 NABP2 NACA NACA2 NAGPA NANS NAT1 NAT14 NAT2 NAXE NCBP2AS2 NDUFA1 NDUFA11 NDUFA12 NDUFA13 NDUFA2 NDUFA3 NDUFA6 NDUFA7 NDUFA8 NDUFA9 NDUFAF2 NDUFAF3 NDUFAF5 NDUFAF8 NDUFB1 NDUFB10 NDUFB11 NDUFB2 NDUFB3 NDUFB4 NDUFB7 NDUFB8 NDUFB9 NDUFC2 NDUFS3 NDUFS5 NDUFS6 NDUFS7 NDUFS8 NDUFV3 NECAB3 NEDD8 NELFB NENF NEURL2 NFKBIB NFKBIE NFU1 NHP2 NIFK NLE1 NMB NME1 NME3 NOC4L NOL12 NOP10 NOP16 NOP53 NOP56 NOSIP NPC2 NPEPL1 NPM1 NPM3 NPRL2 NR2C2AP NR3C2 NSFL1C NSMCE1 NSMCE2 NSUN5 NT5C NTAQ1 NTMT1 NTPCR NUBP2 NUDC NUDT1 NUDT14 NUDT16L1 NUDT2 NUDT22 NUTF2 NXT1 OAZ1 OGFR OIT3 ORMDL2 OST4 OTUB1 OXA1L PA2G4 PAF1 PAFAH1B3 PALM2AKAP2 PAM16 PANK1 PAPSS2 PARK7 PARL PARP12 PAXX PBDC1 PBLD PCBP4 PCGF1 PCK1 PCSK6 PDAP1 PDCD2L PDCD5 PDCD6 PDE9A PDIA3 PDK4 PDLIM5 PDRG1 PDXK PEF1 PET100 PET117 PEX16 PFDN2 PFDN4 PFDN5 PGLS PGP PHKG2 PHLDA2 PHPT1 PI4K2A PI4K2B PIGBOS1 PIGQ PIGU PIGZ PIH1D1 PIK3R1 PIK3R2 PIN4 PLA2G15 PLOD3 PLPP3 PLSCR4 PMF1 PMF1-BGLAP PMVK PNKP POLD2 POLE4 POLL POLR1D POLR2G POLR2H POLR2I POLR2J POLR2K POLR2L POLR3K POMP POMT1 POMZP3 POP4 POP5 POP7 PPCDC PPIA PPIB PPIE PPIH PPOX PPP1CA PPP1R14B PPP1R16A PPP1R35 PPP1R7 PPP2R1A PPP4C PQBP1 PRADC1 PRAF2 PRDX2 PRDX5 PRELID1 PRKRIP1 PRMT1 PRMT7 PROS1 PRPF31 PRPF6 PRR13 PRR7 PSD3 PSENEN PSMA2 PSMA4 PSMA7 PSMB2 PSMB3 PSMB4 PSMB5 PSMB7 PSMC2 PSMC3 PSMC4 PSMD13 PSMD4 PSMD8 PSMD9 PSME2 PSMF1 PSMG3 PTCD1 PTDSS2 PTGES2 PTOV1 PTP4A3 PTPA PTRH2 PTRHD1 PUF60 PUS1 PUSL1 PYCARD PYCR2 PYCR3 PYM1 PZP QARS1 QPCTL RAB13 RAB4B RAB5IF RABAC1 RABGGTA RABIF RAC1 RACK1 RALY RANGRF RAPGEF4 RARS1 RBCK1 RBIS RBM42 RBX1 RCAN1 RCC1L RDH13 REEP2 RELB RETREG1 REX1BD REXO4 RFXANK RHOC RHOG RHPN1 RIPK2 RMDN2 RNASEH2C RNASET2 RNF125 RNF152 RNF181 RNF187 RNF25 RNF7 RNH1 RNPEPL1 ROMO1 RP9 RPL10 RPL10A RPL11 RPL12 RPL13 RPL13A RPL14 RPL15 RPL17 RPL18 RPL18A RPL19 RPL21 RPL22 RPL22L1 RPL23 RPL23A RPL24 RPL26 RPL26L1 RPL27 RPL27A RPL28 RPL29 RPL3 RPL30 RPL31 RPL32 RPL34 RPL35 RPL35A RPL36 RPL36A RPL36A-HNRNPH2 RPL36AL RPL37 RPL37A RPL38 RPL39 RPL4 RPL41 RPL5 RPL6 RPL7 RPL7A RPL8 RPL9 RPLP0 RPLP1 RPLP2 RPP25L RPP30 RPS10 RPS11 RPS12 RPS13 RPS14 RPS15 RPS15A RPS16 RPS17 RPS18 RPS19 RPS19BP1 RPS2 RPS20 RPS21 RPS23 RPS24 RPS25 RPS26 RPS27 RPS27A RPS28 RPS29 RPS3 RPS3A RPS4X RPS5 RPS6 RPS7 RPS8 RPS9 RPSA RPUSD1 RPUSD2 RPUSD3 RRAS RRP1 RRP12 RRP7A RRP8 RRP9 RSL1D1 RSL24D1 RTRAF RUVBL2 S100A10 S100A13 SAC3D1 SACK1H SAMD10 SARNP SARS1 SARS2 SART1 SCAMP3 SCAND1 SCNM1 SCP2 SCRIB SCX SDF2L1 SDHAF1 SDHAF2 SEC13 SEC61B SEC61G SELENOH SELENOK SELENOM SELENOS SEM1 SEPSECS SERF2 SERGEF SERPINB6 SERTAD3 SF3B6 SFXN4 SGF29 SH3GLB2 SHARPIN SHLD1 SHMT1 SIPA1 SKP1 SLC12A9 SLC25A15 SLC25A26 SLC25A3 SLC25A39 SLC25A6 SLC2A10 SLC30A1 SLC31A1 SLC33A2 SLC35D1 SLC35H1 SLC38A4 SLC39A14 SLC41A2 SLC46A3 SLC50A1 SLC52A2 SLC61A1 SLC66A1 SLC6A8 SLC9B2 SLCO1B1 SLCO2B1 SLIRP SMDT1 SMG9 SMIM14 SMIM20 SMIM26 SMIM7 SMUG1 SMYD3 SNAPC4 SNAPC5 SNRNP25 SNRNP35 SNRPA SNRPB SNRPB2 SNRPD1 SNRPD2 SNRPE SNRPF SNRPG SNTA1 SNX21 SNX8 SORBS2 SORL1 SOWAHB SPATA24 SPATA33 SPHK1 SPIRE2 SPOUT1 SPRN SPSB2 SRA1 SRD5A2 SREK1IP1 SRM SRP14 SRP19 SRPRB SS18L2 SSBP1 SSNA1 SSR2 SSU72 ST3GAL6 STARD5 STK32C STOML1 STOML2 STUB1 STX4 STX5 STXBP2 STYXL1 SUCLG2 SUGP1 SUMO1 SUPV3L1 SURF2 SURF6 SVBP SWI5 SYF2 SYS1 TADA3 TAF10 TAPT1 TARBP2 TAT TBC1D13 TBCB TBL3 TCIRG1 TDO2 TECPR1 TECR TEX264 TFPT THADA THAP3 THAP4 THAP7 THAP8 THEM6 THOC6 THOC7 THRSP TIGD5 TIMM10 TIMM17B TIMM23 TIMM50 TIMM8B TIMM9 TMA7 TMBIM6 TMED9 TMEM11 TMEM115 TMEM126A TMEM141 TMEM147 TMEM160 TMEM161A TMEM179B TMEM192 TMEM203 TMEM208 TMEM219 TMEM220 TMEM222 TMEM223 TMEM234 TMEM250 TMEM258 TMEM74B TMEM81 TMEM9 TMEM91 TMSB10 TMUB1 TNFRSF4 TNIP2 TOMM40 TOMM5 TOMM7 TOP1MT TOR2A TP53I3 TP53RK TPD52L2 TPI1 TPRA1 TPRN TRADD TRAF4 TRAPPC2B TRAPPC2L TRAPPC3 TRAPPC4 TRAPPC6A TRAPPC9 TRIM11 TRIM28 TRIR TRMT112 TRMT61A TRNP1 TRPT1 TSEN34 TSLIG1 TSLIG3C TSNARE1 TSR3 TSSC4 TTC1 TTPA TUBB4B TUBE1 TUFM TUSC2 TUT1 TWF2 TXN TXNL4A TZMP1 U2AF1L4 UBA52 UBAC1 UBAC2 UBALD2 UBE2F UBE2M UBE2S UBL5 UBL7 UBTD1 UBXN1 UCK1 UFC1 UFSP1 UGT1A1 UPP1 UQCC3 UQCC4 UQCC5 UQCC6 UQCR10 UQCR11 UQCRB URM1 UROD USE1 USF1 USF2 USP20 UXT VCF2 VIPR1 VOPP1 VPS16 VPS18 VPS28 VPS4A VPS72 VWA8 WASHC1 WDR4 WDR45 WDR5 WDR74 WDR83OS WIPI2 XDH XPA XTBD1 YBEY YDJC YIF1A YIF1B YKT6 YPEL3 YWHAZ ZACN ZBTB21 ZC3H3 ZC3HC1 ZDHHC12 ZFAND2B ZFP41 ZFTRAF1 ZFYVE19 ZGLP1 ZHX1-C8orf76 ZMYND19 ZNF16 ZNF20 ZNF205 ZNF250 ZNF32 ZNF358 ZNF394 ZNF408 ZNF428 ZNF444 ZNF511 ZNF524 ZNF576 ZNF579 ZNF580 ZNF581 ZNF593 ZNF622 ZNF672 ZNF7 ZNF706 ZNF707 ZNF771 ZNF784 ZNF787 ZNHIT1 ZNHIT2 ZNRD2 ZP3
